Paper: PMC4508071
Gene lists read by software from the paper's tables and supplementary files (Rummagene). Names were converted to human gene symbols, whatever the organism studied; row order is not kept.

Column: ott-8-1735.nxml--Genes
Caption: the length of the ligated products. All primer and probe sequences are listed in **Table 1**  Five miR-SNPs examined in NHL patientsXPO5RANGEMIN4TNRC6BGEMIN3
Genes (5): RAN, XPO5, DDX20, GEMIN4, TNRC6B
